Source: Rummagene, which extracts columns of genes from supplementary tables. Genes are given as human symbols even where the study used another organism, and not in the table's order.

Genes (17): CCR1 CCR10 CCR2 CCR3 CCR4 CCR5 CCR6 CCR7 CCR8 CCR9 CX3CR1 CXCR1 CXCR2 CXCR3 CXCR5 CXCR6 XCR1
Column: 12935_2022_2771_MOESM1_ESM.docx-0-HCC_associated_chemokine_receptors
Caption: receptors of previous studies, and focused on their target immune cell subpopulations (Additional file **1**)  Additional file 1: Figure S1. Neutrophil and macrophage infiltration and CXCL8expression are associated with poor prognosis. （A-F）TIMER2.0 is a comprehensive database for systematical analysis of the abundances of different immune infiltrates across 32 cancer types from TCGA. We explored the correlation between six immune subsets (CD8+ T cells, CD4+ T cells, B cells, Neutrphils, Macrophages and Dendritic cells) and survival rate of HCC patients. The Kaplan- Meier plots were drawn with TIMER2.0 for immune infiltrates and HCC to visualize the survival differences. Immune cells infiltrate levels are divided into low- and high- level groups by the split percentage of patients 50%. The hazard ratio (HR) for the Cox model and the log-rank p-value for Kaplan–Meier curves are shown. (G) The expression levels of CCL2, CCR2, CXCL8 and CXCR2 in HCC tissues were explored with RNA sequencing data from the TCGA liver cancer dataset, and analyzed by the UALCAN web server (http://ualcan.path.uab.edu/index.html). Kaplan-Meier OS curves are shown according to low and high expression of CCL2, CCR2, CXCL8, and CXCR2. p < 0.05 was considered as statistically significant. Figure S2. Correlation of CCL2/CCR2 and CXCLs/CXCR2 genes’ expression with immune infiltration level in HCC. The correlation between genes expression of CCL2/CCR2 and CXCLs/CXCR2 and immune infiltrates were evaluated via the TIMER 2.0 web server in the TCGA liver cancer cohort. TIMER2.0 is freely available at http://timer.cistrome.org. Scatter plots show the relationship between gene (CCL2, CCR2, CXCL1, CXCL8, and CXCR2) expression level and six infiltrating immune cells (CD8+ T cells, CD4+ T cells, B cells, dendritic cells, neutrophils, and macrophages) estimation value by TIMER algorithm based on RNA-Seq expression profiles data. Figure S3. Compare CCL2/CCR2 and CXCLs/CXCR2 genes’ expression of tumor and adjacent normal tissues in HCC. The UCSC Xena browser (https://xenabrowser.net) was utilized to obtain the corresponding violin plots of the mRNA expression levels of CCL2/CCR2 and CXCL8/CXCR2 between tumor and adjacent normal tissues of TCGA liver cancer database. (A) Different expression of CCL2 between HCC and adjacent normal tissues (p = 3.435e-14). (B) Different expression of CCR2 between HCC and adjacent normal tissues (p = 0.002). (C) Different expression of CXCL8 between HCC and adjacent normal tissues (p = 0.000008). (D) Different expression of CXCR2 between HCC and adjacent normal tissues (p = 1.953e-17). Primary tumor (n=371), adjacent normal tissue(n=50). Welch's t test, p value <0.05. Figure S4. Macrophage phenotypic switched correlated with hepatocarcinogenesis progression in primary rat HCC model. Sprague Dawley rats were treated with DEN. The rats were sacrificed to observe the development of HCC. To understand the phenotypes of infiltrated macrophages in rat hepatocarcinog [...]

Genes (10): CCL1 CCL19 CCL2 CCL20 CCL24 CCL25 CX3CL1 CXCL12 CXCL13 CXCL16
Column: 12935_2022_2771_MOESM1_ESM.docx-0-HCC_associated_chemokines

Genes (40): ACKR3 CCL1 CCL14 CCL17 CCL19 CCL2 CCL20 CCL22 CCL23 CCL24 CCL25 CCL27 CCL28 CCL3 CCL4 CCL5 CCR1 CCR10 CCR2 CCR3 CCR4 CCR5 CCR6 CCR7 CCR8 CCR9 CXCL1 CXCL10 CXCL11 CXCL12 CXCL2 CXCL3 CXCL5 CXCL6 CXCL8 CXCL9 CXCR1 CXCR2 CXCR3 CXCR4
Column: 12935_2022_2771_MOESM1_ESM.docx-1-HCC_associated_chemokines

Genes (8): CX3CL1 CX3CR1 CXCL13 CXCL16 CXCR6 XCL1 XCL2 XCR1
Column: 12935_2022_2771_MOESM1_ESM.docx-2-CXCR5

Genes (30): CCL1 CCL14 CCL17 CCL19 CCL2 CCL20 CCL22 CCL23 CCL24 CCL25 CCL27 CCL28 CCL3 CCL4 CCL5 CCR1 CCR10 CCR2 CCR3 CCR4 CCR5 CCR6 CCR7 CCR8 CCR9 CXCL1 CXCL2 CXCL6 CXCR1 CXCR2
Column: 12935_2022_2771_MOESM1_ESM.docx-3-HCC-associated_chemokines

Genes (18): ACKR3 CX3CL1 CX3CR1 CXCL10 CXCL11 CXCL12 CXCL13 CXCL16 CXCL5 CXCL8 CXCL9 CXCR3 CXCR4 CXCR5 CXCR6 XCL1 XCL2 XCR1
Column: 12935_2022_2771_MOESM1_ESM.docx-4-CXCL3; 12935_2022_2771_MOESM1_ESM.docx-8-CXCL3

Genes (49): ACKR3 CCL1 CCL14 CCL17 CCL19 CCL2 CCL20 CCL22 CCL23 CCL24 CCL25 CCL27 CCL28 CCL3 CCL4 CCL5 CCR1 CCR10 CCR2 CCR3 CCR4 CCR5 CCR6 CCR7 CCR8 CCR9 CX3CL1 CX3CR1 CXCL1 CXCL10 CXCL11 CXCL12 CXCL13 CXCL16 CXCL2 CXCL3 CXCL5 CXCL6 CXCL8 CXCL9 CXCR1 CXCR2 CXCR3 CXCR4 CXCR5 CXCR6 XCL1 XCL2 XCR1
Column: 12935_2022_2771_MOESM1_ESM.docx-5-HCC_associated_chemokines; 12935_2022_2771_MOESM1_ESM.docx-6-HCC_associated_chemokines; 12935_2022_2771_MOESM1_ESM.docx-7-HCC_associated_chemokines

Genes (48): ACKR3 CCL1 CCL14 CCL17 CCL19 CCL2 CCL20 CCL22 CCL23 CCL24 CCL25 CCL27 CCL28 CCL3 CCL4 CCL5 CCR10 CCR2 CCR3 CCR4 CCR5 CCR6 CCR7 CCR8 CCR9 CX3CL1 CX3CR1 CXCL1 CXCL10 CXCL11 CXCL12 CXCL13 CXCL16 CXCL2 CXCL3 CXCL5 CXCL6 CXCL8 CXCL9 CXCR1 CXCR2 CXCR3 CXCR4 CXCR5 CXCR6 XCL1 XCL2 XCR1
Column: 12935_2022_2771_MOESM1_ESM.docx-9-CCR1

Paper: PMC9675208
